Paper: PMC9375383
Gene lists read by software from the paper's tables and supplementary files (Rummagene). Names were converted to human gene symbols, whatever the organism studied; row order is not kept.

Column: 12958_2022_994_MOESM5_ESM.xlsx-cor_oocyte_cc085_annotated_2022-Unnamed_6
Caption: zero (Supplementary figure S2). Following this global trend, the lowest negative coefficient calculated was -0.8**3**  Additional file 5: Supplementary table S3. Significant co-expression (absolute r>0.85) between oocyte and cumulus cells
Genes (144): ROBO2, MLLT6, CAPS, VMAC, TCEAL1, SCD, JUN, PHF10, ZNF219, BCAR1, JAK2, SASH1, QSOX2, PNRC1, ZNRF3, ITGAV, SOX13, FOXI3, CCDC69, WFIKKN1, VMA22, PAIP2B, SUFU, HSD17B1, CAPN15, PIK3AP1, ACSL6, FBF1, GPR68, UPK1B, CRMP1, MYRFL, LAD1, RASL11B, EXD2, CCNG2, MAN2A2, PATZ1, CLIP3, CALML4, GATM, HEG1, TUBGCP6, TRIB2, TRIOBP, ACTL7B, SLC16A14, SRGN, PFKFB3, CAMSAP2, MSRB3, DOCK1, RAB13, APMAP, MRC2, DUSP6, IHO1, AQP11, RBL2, KCNH2, NFKB1, ACTR5, NIPSNAP3A, CUX1, PLOD1, SNCAIP, LRIG1, EIF2B2, KCTD12, PADI2, TBC1D24, NACC1, NAF1, IRGQ, ZCCHC14, MAP3K11, ENC1, INHA, SIX1, NCKAP5L, SRRM3, SLC7A1, PACSIN1, COLGALT1, SNN, MTBP, VCL, GSTA1, EIF2AK3, CDS1, DNMT1, MT-CO2, BCL2L2, TNS3, ZFP36L2, SH3BP4, KIAA0513, UNC93B1, ACBD5, MSX2, NUBP2, PGF, RARRES2, NOTO, LRRC4C, IGFBP7, CITED2, FAM78A, FST, LAMB1, SOCS1, NCALD, PRAF2, MGAM, SPRED3, BICD1, SLC20A2, PLAGL1, CCND2, FCHO1, KIF20B, IFIT2, KIF1C, TCEA3, SH3PXD2A, MMP25, MYBBP1A, CARD10, SLC2A1, CBR4, OTULINL, IRF2, TSNARE1, FAM217B, STRA6, VIM, CAMKK2, SMARCA1, WIPF3, PNRC2, ATOH7, VEGFA, RABIF, SMOC2

Column: 12958_2022_994_MOESM5_ESM.xlsx-cor_oocyte_cc085_annotated_2022-Unnamed_7
Genes (763): PRDM2, PDE4DIP, CDK13, STAMBPL1, NCOR2, ZSWIM4, JUN, LGALS4, STAT3, PDLIM5, PLEKHM1, BLOC1S6, FAM3C, PCGF1, WDR41, UBQLN2, RAB1A, TASOR2, FAT1, KAT2A, RIPK2, CTSZ, MAOA, MAPRE3, RABGGTA, ZKSCAN2, ATAD1, POLE4, CLTB, PSMG3, TYK2, DNTTIP1, TMEM161A, CDK19, LRIF1, NFYA, KBTBD7, GADD45G, ADAMTS10, NEK7, MRPL36, STX4, TRPS1, GRN, CD164, KLHL9, DCAF13, BMP2K, DBF4, PYCARD, TENT4B, TMEM37, DNAJC16, NRIP1, PARP8, ATP6AP2, ZNF655, GGCX, IRS1, DIPK2A, GPR180, ZBTB38, TPP1, PPP3R1, ARHGEF2, DDB2, TNFAIP2, UGGT1, POP7, PSENEN, CDC26, RECQL5, MOSPD2, KMT2D, RPAP1, ALDH5A1, PRPF18, DNAJC30, NUDT6, TSC22D1, SUMO2, UTP23, STK4, PRAF2, ZFP36, OSTM1, ALG1, CBX4, NUMA1, CNOT3, ABTB1, MRPS30, PTPRJ, ZDHHC8, TMEM43, COTL1, SLC39A8, AP5B1, ZNF711, TENT5C, DENND4B, IFT22, RUNX1, L3MBTL3, CNOT1, SUGP2, TRAPPC8, UBE2R2, FTH1, ASPH, PKNOX1, ZMAT3, PPP1R37, MRPS18A, MTMR1, PROSER1, DNLZ, RAB11B, ABL2, UBAP2, NCOA3, PRR14, ZSCAN2, DCP1A, TSEN54, TCN2, SERPINB1, SRC, FYTTD1, SIX5, PACC1, MFSD11, PKD2L2, SCD5, SHISA5, SOBP, TMSB4X, SESN1, CTNNA1, ZFPM2, MCCD1, NCAPG, BCL3, ARL1, SAMD12, VAC14, SOCS6, TMEM33, KMT2B, NDUFAF3, TSHZ1, NR2C1, HSPA6, DSEL, TNIP1, CYB5A, ENTR1, STEEP1, UBL4A, MIMS1, DSE, BCL10, SLC25A28, ARID2, ADAM9, TNS3, RAC1, CLPP, GATAD2B, KDM5C, NFKBID, LPIN2, PLGRKT, BLCAP, GPX1, KLHL11, TMX3, PAF1, HYAL1, DCHS1, IL4R, SF3B5, CIC, SCAF8, UBA2, TMPO, PRG4, GTF2F1, NDEL1, CDKN2AIP, TFE3, TMEM176A, WDFY4, SLC50A1, MED23, CACYBP, MAML1, WFS1, RNF25, CD9, FBRS, NBR1, TAF10, EMC4, GCLC, TJAP1, ALKBH2, RAP1A, CCN2, CEP120, ARHGAP10, MIER3, CSF2RA, MRPL28, ARMH1, LRP10, ARL8B, TMSB10, FBXO30, SNX18, ANTXR1, GSTA4, DRC9, AMIGO2, RNF31, EGR3, TRABD, ATXN2L, WDR27, PRR12, CFAP418, SEC16A, LEPROT, EIF3CL, ZFHX2, ERO1B, GNAI2, ACP2, GMEB2, RNF2, NR4A3, ARL6, ZNF566, ARPC4, NMD3, TMEM176B, TMEM127, CTNND2, RND3, BCL2L11, CLN8, DYNLT2B, NAA40, H2BC5, COMMD6, GBA1, NR2C2, MRPL12, DNAJB11, WDR47, C1GALT1, VKORC1, PPP1R9B, FOXK2, COMMD9, CITED2, INTS3, PRNP, MT1A, EGFR, CD302, TIGD2, TRAPPC11, CABIN1, CNPY4, FLNB, NDUFA6, COX7A1, NFAT5, RBM45, JARID2, ABHD12, NOL3, SPATS2L, EIF2AK3, CUL7, TCTN3, TLE6, ADPRS, SEL1L3, ANKRD54, RAB6A, EGR2, MRPS11, BTBD1, RAB27A, RAP2C, FAM168A, ZFAT, DSN1, ATXN1L, IPO11, SUFU, GLT8D1, INPPL1, MVB12B, UQCR11, NFRKB, QRICH1, PDE7A, ERF, RIT1, ASL, IMPG2, SDR39U1, ESD, MAP3K8, ITGBL1, MRPL57, TXNL4A, UBL5, STRN4, ACAD10, TLE5, CDC37, PTPN6, PRRC2A, TUBE1, H4C4, POFUT2, NMI, ZNFX1, SETD3, ARHGEF11, FAM174A, ERP44, DENND1A, NDOR1, REPS2, ALG12, PNKP, RPRD2, COP1, EXOC3L4, GCSH, ARFIP1, LASP1, EIF1B, GALNT10, FMR1, XYLT1, SELENOM, NHLRC2, ESR2, FNIP2, SYNGAP1, POLI, IGSF11, AZIN1, TMEM258, DCP1B, CPEB4, GNS, FKBP5, IMPDH2, TRAPPC6B, CHMP2B, RDH11, ENTREP1, TMC4, TCIM, UCP2, SFRP1, PLEC, TRA2B, BRPF3, FNIP1, ZNF646, UNC93B1, SHQ1, CD58, TNKS2, INPP5F, PRKAG1, GALNT12, NFKB1, ANXA5, SPIRE1, RAPH1, LIMA1, SNAPC4, LRRC42, DNAJC17, MTRF1L, TANK, MAGED4B, GTF3C2, PNKD, ANAPC15, KLHL28, SACK1H, NAT14, ATL2, PCGF3, SLC25A3, IGSF3, NUDT12, ELP4, STIM1, DDHD2, SH3BGRL3, C2CD3, CTTNBP2NL, TMEM138, RANBP10, RABAC1, RAP1B, DRC4, B4GAT1, FGF12, CST3, ODF2L, POGZ, NABP1, SYAP1, LAMB2, TRNT1, CCDC167, ZER1, BUD23, GFM1, PPM1A, WAC, THBS2, RNF128, FLYWCH1, PCYOX1L, PALS1, NPHP4, LENG1, AUTS2, MRPL27, SERTAD2, AMBRA1, BTF3L4, HIPK1, PLCXD2, BAD, COX4I1, MTG1, MAML3, ADAM17, MSANTD3, INTS9, H3C7, LMTK3, DNAJC3, MAN2B1, FAM149B1, WDR25, GNAI3, SNRPA1, KLF12, CLTC, CLK3, PROS1, KPNA1, RNF11, TACO1, KLC4, SLX1A, PPIC, ATG10, MANSC1, NCOA6, CNPY3, RSRP1, MRTFB, CYFIP2, TVP23B, TJP1, BTBD9, CCDC102A, DHX34, SNUPN, SOCS5, ATG2A, DTX3, ATRN, ARPC3, ZNF582, PHTF2, AP2S1, FOXJ2, ACLY, IFI27L2, POLR2L, ATP6V1B2, CRAMP1, HSPB1, AP3M1, ZFAND5, SS18L2, MRPL44, NIF3L1, SCMH1, CIAO1, TRIP6, NUDT9, THAP12, ZC3HAV1, MAPK3, GNPTAB, CLTA, RMI1, HERC4, BTG3, ADAMTS3, BLTP3B, TBC1D22B, TNFRSF12A, MED14, NHEJ1, SIPA1L3, TEF, SLC35A5, OTUB1, RPS6KA3, SKIC2, FGD4, SLC30A1, SREBF2, MAP2K2, TANC1, CDKN1B, USP25, LMAN2L, ANKRD13C, ZFAND3, FLNA, MZT2B, PDZD11, ABI1, ZNF436, SNRK, ALKBH7, CDR2, SCOC, ZWILCH, DNAJC4, STK25, PLEKHB2, SPRTN, SIRT1, BRD2, LRRC61, PIAS1, NDUFC2, RAB33B, INCENP, MEGF8, CFL1, CLCN5, HGS, ACTR3, GSTP1, TMEM9, LSM7, SLC2A10, RELB, OPA3, CRTC1, DFFB, PPARD, DGCR6L, TXN, RNF19B, RHBDL1, TMCO1, ROR2, MED10, DNAJC1, PEDS1, DHTKD1, S100PBP, STX6, TRIM45, PLRG1, BAG3, MITF, SAT1, PKN3, PDXDC1, MBNL1, THAP3, EIF4H, FEM1C, WDR83OS, PTPN23, DBNDD1, GLS, PDCL, LIN7C, ALG10, CMAS, TINF2, RMND5A, HSPA1A, USP35, TENT2, TST, TBL2, SCAI, UXS1, ZBTB37, TUSC3, ZNF770, MFN2, HDLBP, TNFRSF21, NUDCD2, KMT5B, COPB1, ORC6, MRPL54, NME7, ZBTB21, DKK3, PIGU, GADD45A, DYNLRB1, HSCB, DUSP23, ARRB2, RBMX2, SAP130, ATG9A, RNASEH2C, PLEKHF2, UBE2E1, FAU, TMEM234, CITED4, CHID1, ERCC1, EXOC2, PKIG, VWA8, DEXI, DNAJC19, PTTG1IP, ARID3B, MAPKAPK5, LTBP1, TET3, MAP2, MAPK1IP1L, RGS4, ANKMY2, ETS2, SCARB1, UBOX5, ELK3, GTF3A, ACAP3, SLC25A25, ARHGEF39, MAIP1, PPP1R12C, CTC1, PLPP5, TMEM248, MAP3K12, MFAP3, SLC25A40, RB1, EHD1, SAXO6, DNAJB1, VPS45, DLD, PRKACB, TMEM53, SPHK2, SCAF1, HSPH1, TLE3, COQ7, LANCL1, ATP11B, FBXL19, BCL11A, UQCRB, LNPEP, STAM, B4GALT6, S100A10, PCF11, SH3PXD2A, NYAP1, PSKH1, TOR1AIP2, NNAT, PBX2, CEP97, KCTD7, E4F1, GEMIN6, ASCC1, EFCAB14, HRAS, LAMTOR4, PDCD6, FBXO22, IKZF5, EIF2D, DDX25, ANKRD52, CDC42, PANK3, NCKAP5L, PHF21A, CPLANE2, BARX1, AREL1, MTERF4, NTAQ1, FAM171B, FOXO1, MRPS33, CHERP, BCL9L, ALDH7A1, LCMT1, PHPT1, ITM2B, RAD21, WIPF2, HBS1L, SERPINE1, SS18, SERF2, PPP1R7, POFUT1, PPIB, RHOG, BICRA, GLCCI1, GCHFR, OSTF1, MARK2, PLOD2, TTPAL, COX7B, SACS, TMEM135, RIN3, DNAI4, NETO2, CHKA, AGA, MINPP1, KLF16

Column: 12958_2022_994_MOESM15_ESM.xlsx-2022_02_22_GO_BP_Cats_subset_cu-Unnamed_9
Caption: projection organization' (ATP6V1D, BBS4, RSPH9, TTC30A) were significantly enriched (FWER < 0.05, Supplementary Table S**13**)  Additional file 15: Supplementary table S13. Gene ontology enrichment analysis of genes expressed in cumulus cells surrounding BCB positive oocytes
Genes (46): PHF1, TIMM17B, ANXA7, APH1B, EIF5A, MEPCE, KLF11, DPF2, HOXC5, MEN1, UBE2E1, BBS4, KAT7, RIOK2, TRIM38, PDE6D, RSPH9, CBLL1, TEFM, NRIP1, ATP6V1D, CYRIA, ZBTB5, BCL11A, SYT4, ARL6IP5, SQSTM1, ATL3, ZNF524, NME3, AMHR2, GUCY2C, SBNO2, PRKCD, RAB11A, PKNOX1, LIN7A, WASHC3, MAGED2, CDC42, IFT70A, STX17, FBXO8, VPS11, DDA1, DUS2

Column: 12958_2022_994_MOESM13_ESM.xlsx-cor_oocyte_BCB_pos_neg_098-Unnamed_6
Caption: 0.94 in cumulus-oocyte complexes that were positive for BCB staining (Fig. 4B, Supplementary Table S**11**)  Additional file 13: Supplementary table S11. Gene co-expression between BCB negative oocytes and cumulus cells
Genes (403): IKBKG, HHEX, LRRC4, PTPN21, TRIB1, CRYBG1, NOLC1, CACNG7, PAX9, NEFL, SPRY2, SLC25A23, CHD6, TYSND1, LEMD2, EML6, PRRC1, EBF3, TOX3, MDM4, GFOD1, GATA4, HNRNPUL2, PHF20, ZKSCAN1, DOT1L, PDE4A, SLF1, DMXL1, CDK5R2, GJA1, ELP4, NUCKS1, SIRAL2, ERLIN1, NHERF1, RAB21, STOM, FADS6, RERE, PTDSS1, ULK3, MFAP3L, HERC2, KLHDC3, ZNF521, EXD2, KCNA3, CDC20B, ZC3H18, DNAJA4, TAF9B, PAK6, FBXO36, ANKIB1, FRMD1, FIZ1, CNOT12, RIPK1, PACSIN1, HOXB4, POU2F2, HSPA1A, COL16A1, AMMECR1L, HTT, PPP1R3D, IRF2, FGF9, CPNE3, TXNRD2, PI4K2B, ARL14EPL, CEP170B, ITGB3, ZYX, CDK18, TSC22D1, RAB35, LHFPL4, ACBD4, NOS1AP, TESK1, PDXK, ZNF692, RHOT1, LARP1B, CNOT6L, CDK12, PPA2, DCLK3, CSMD3, H1-4, OSBPL11, CUX1, PABPC1, B4GALNT3, SLC25A15, ADAMTS4, STMND1, UBE2Z, PPIC, FRMD8, PLCL2, VMAC, ZIC5, ADAMTSL5, OTUD1, RIMS1, PKIA, NELFA, DEAF1, ARHGAP31, MCAM, JUN, TRIM11, SLC44A3, RPUSD1, NCKAP5L, GALNT12, COLGALT1, KMT2E, CAPN15, DOCK1, TAOK2, DHRS1, RARRES2, SLC9A1, PDS5A, ACTR5, PLCG1, SAP30L, SIX1, PALS2, WASF2, CDKN2C, GAS1, CKAP4, TRMT44, PPP1R16A, BRD1, ZNF518B, FIGN, FOXG1, STBD1, TTC4, RB1, BHLHA9, PADI2, PRXL2C, PRDM2, CHRM3, ATP6AP1, DRAXIN, KCNH4, IPCEF1, BCL9, ADAMTS16, FOSB, TRAF3, HOXA4, FTSJ1, SUN2, FZD1, CDYL2, CENPA, U2AF1, SCCPDH, THAP5, RHNO1, ABCD1, TPGS2, FNBP4, IRF2BP2, RIN3, CAMSAP2, FLYWCH2, IRS1, PNKD, PRC1, MEX3B, SERAC1, TMEM18, OVCH2, TCAIM, VPS26B, SPTSSA, RPAP1, GPRASP2, AMPH, ELMOD1, CACNA1D, ZNF746, NCOR1, CACNA1B, NXPH4, FAM43A, PHACTR1, ITPR2, SMO, ABCC8, NFKB1, AARS2, FAM217B, DSE, OLIG1, ERN1, FAM78A, PTPN1, RBM12B, SMIM19, MTCL1, ANP32A, EPC2, KLHL15, ZDHHC5, CYB561, THAP4, EEF1AKMT3, ODC1, SETD9, POMC, SLC35A4, CRIM1, PATZ1, ABTB2, DCAF6, SPATA20, NOM1, TGIF1, HTR5A, ADAMTS7, TBC1D22A, RGS6, COIL, GATA2, LSM11, TRAPPC2L, RPS6KA2, CEBPB, BUD23, SYT2, HOXA3, GSX1, XPNPEP3, KANK1, SPNS3, USP38, FOS, CEP120, PAG1, ENSA, DHX34, SAFB, TRIM32, WASF3, CHGB, CEP250, ZNF541, DUSP3, VEGFB, TBC1D9, KLHL5, BCL3, LRATD2, INSYN2A, STIM1, CAPS, CCDC116, FAM110B, ORMDL3, GOLM1, CAPN14, MED17, MXRA5, DPYSL2, ZEB1, ATG4D, EEIG2, MYO5A, SECISBP2L, CCND2, TSPAN9, HPS6, LAMA5, ADSS2, DSCAML1, NF2, FAM13A, TCF7L1, RIC8A, PNRC1, TMEM106B, TERT, DFFB, HS3ST3A1, PHACTR4, PHF10, CLIP3, DNAJC6, PDE3B, MCAT, THAP6, SALL1, ZCCHC4, CSAD, CUL1, PNRC2, SKOR2, ZNF710, MTBP, KPNA6, SESN1, PARD3, RPL9, NRROS, EZH1, CCND3, EHD1, DPY19L3, TASOR2, GTF2F1, BET1L, ADAMTS3, DDAH1, PTHLH, LCT, ALDOC, BICD1, HIP1R, TCFL5, ABCC5, KCNJ3, EGR1, REPIN1, CAMKK2, LLGL1, BRAT1, CBR4, TMEM263, E2F3, GNPTAB, FBRS, EXTL2, SPEN, MEGF10, RPS6KA5, MXD1, TMX4, MCM4, BEND7, SLC2A3, FAM117B, GALNT10, SDE2, SH3D19, ZNF395, LMNB1, NSMCE2, MED1, MAPRE2, BECN1, ANKRD26, TAMM41, SHOX2, G6PD, NCOA2, DAG1, GRK4, PTPN4, DLEC1, SATB1, ACY1, DRD3, HSPA6, FASN, ZC3H4, KCTD6, NR2F2, SEPTIN9, ATXN2, NES, HSP90AA1, IFT54, CRMP1, CLDN1, PIMREG, HOXC13, FAM193A, MRGBP, ETV5, VEGFA, GNAS, AQP11, PRKCE, CCT4, ALG1, ARL6IP5, SYNPO2, USP25, FAM120A, DLK2, L3MBTL3

Column: 12958_2022_994_MOESM13_ESM.xlsx-cor_oocyte_BCB_pos_neg_098-Unnamed_7
Genes (582): NUDT10, GALNT1, FAT1, RICTOR, PFDN5, OPA1, RPS23, PRR7, PARP4, ANTKMT, MYOF, SMNDC1, BBS5, VTA1, ACOT8, GNL2, NUDT4, EXOSC8, MAPK8IP3, SNX27, TBC1D22B, CNOT2, ABCG2, TMEM181, PPM1K, RSRP1, TCP11L2, DOP1A, TYW3, CNTLN, WAPL, UBR1, MSANTD4, GMPR2, ZNF277, SNX18, SELENOS, SIK2, FASN, ZNF644, PSME4, ZNF791, FANCD2, ARHGEF6, MOSPD2, S100PBP, TBL1XR1, ZNF566, MORC3, SMARCA1, N4BP1, SMAD6, HAUS5, ZNF420, ATG2B, ZNF23, MSH3, SP140L, TWNK, NOSIP, VTI1B, TEX261, TEX9, NUBPL, MOCS2, TACO1, ZNF484, USPL1, SLC4A7, ARHGEF7, FCHO2, ACCS, NFXL1, H3C7, COTL1, DCP2, RALGAPA1, TRIR, NSMCE1, SMC4, IGSF11, AIDA, DNAJC10, RPS29, MFSD8, ZDHHC16, NFX1, IPO8, CNIH3, BET1L, GMFB, RAB20, ALCAM, ZFP90, VIRMA, KATNA1, HBS1L, NARS1, DPY19L3, CPEB1, NUDCD3, CNPY2, UBAC2, ZNF605, ADSS2, RALGAPB, PTPN9, MTIF3, ZMAT3, ZDHHC17, NFATC3, AUP1, ZNF711, UCHL5, ZC3HC1, ARHGEF39, BAMBI, PUM2, ING2, CD2BP2, KDM6A, ARHGEF12, FAIM, GYG1, LTBR, MFAP1, TENM3, COX10, SLC44A2, PHAX, WDR33, ENTREP3, TTC32, TRIP6, PIGX, ADGRL4, PLXDC2, PROSER1, IPO11, TCAF1, PLEKHM2, FIS1, EEA1, TRMU, NMD3, PARP8, ZNF532, LRRC42, TBC1D23, TSC22D1, SZT2, GYPC, STK38, PRPSAP2, TMSB4X, RNF111, CMBL, ABCE1, DDX50, SMARCAD1, SPG11, TMEM59, LAPTM4B, GCFC2, HNRNPC, SAC3D1, PPM1B, PATL1, SLC25A30, MTMR10, PEAK1, MYO1B, HYCC1, LMBRD1, RERG, CUL9, RXYLT1, PTTG1IP, ZSWIM6, RTCA, CCDC82, CUTA, CPSF4, AFG2A, ACTR8, NEK8, USP24, XG, DNASE2, ZNF667, PDAP1, H2AZ1, EIF2A, ZNF596, POLR1F, FBXO30, MMP14, HERPUD1, LITAF, POP5, IFT88, EPG5, SGMS1, ZNF787, RPL22L1, FSD1L, RPS6KA2, TP53BP1, TCEANC2, ATG2A, PALLD, MCM3AP, USP15, DNAJC17, GIGYF1, DENND4B, LRCH3, TXNL4B, ZNF22, FGFR1OP2, TRNT1, LACTB, MAPK3, RND3, NSA2, KANSL1L, NDRG3, PCM1, ZNF41, ZNF217, DYNC1H1, SBF1, MED13, DUSP16, RPL34, RUNX1, MCCD1, TRMT1L, TLK1, SOS2, CIRBP, GMEB1, SRSF12, LGMN, LYSMD3, IER2, AP3S1, ETAA1, ATG12, RPS5, MTCL2, PLS3, SEC23IP, PCNP, TARS1, YIPF3, CCDC18, ZSWIM9, PCCA, GSTT1, RAB24, ALG2, EEF1B2, NR1D2, ATP23, BRAF, MED11, ELP6, TCTN2, IK, GPATCH11, ZNF180, STX18, CYP20A1, ATF7IP, ERF, RPP25L, PACRGL, ZNF175, TSTD2, FBXW4, KIF18B, UXS1, AFF4, PALS1, KPNA1, WDFY1, ZBTB2, ZNF397, CAPRIN1, BRD7, INTU, MIER3, RPL27A, NCOA7, PDHA1, MCL1, FLVCR1, HEXD, MBD2, DDX31, FYN, TNIP1, ZC3H6, AEBP2, UPK1B, STK40, ACAA1, USP6NL, SRF, TAF4B, WTAP, SOCS5, PRMT6, TRPM7, YES1, B2M, PHKA1, MAPKAP1, RRN3, TMC4, MTHFD2, SRPK1, MARF1, ZMYM6, PGAP4, CHAC2, BBS9, RNF169, MAP4K3, ACSS3, CRAMP1, CFAP298, CAPRIN2, TMPO, ZFAT, GALNT12, MTRF1L, MEGF8, ASB3, ITPR2, LENG8, CARD6, BABAM2, VAPB, ITGA6, DNAJB4, MARCHF7, ATAD2, RMND5A, SLC36A4, APBB3, EBF4, PAXBP1, ADAT2, KCTD17, MXD1, MKLN1, TENT2, CCDC171, ZNF248, DFFB, KLHL28, SNX8, PAF1, SERBP1, NFRKB, WDFY3, ORMDL1, RPL26, ZNF226, SNRNP35, CD99, VCAN, RINT1, DIS3L2, PTMA, IFNE, PSIP1, TMEM106C, IGFBP7, PDLIM1, PCSK4, PPP1R12C, INSIG1, ADAMTS9, GALNT7, PPP4R3A, LONRF1, CLTRN, FAM117B, DCAF11, CNPY3, FAS, RPS10, ANKIB1, ACSL4, LARP4, SNAPC4, ATXN3, NFKBIL1, MBTPS1, CLCN7, DCLRE1A, EIF1B, AKT3, WAC, RAD18, NETO2, KHDC4, ATG13, PSMB9, VASP, KMT5B, FLYWCH1, CD164, IKZF5, HSPA6, MTMR3, ZFYVE9, ENTREP1, ZNF174, GADD45G, CLPX, REPS2, LTN1, RBM45, IL17RC, HERC5, RBM26, MYG1, HSD17B12, SLK, TCTA, PHLPP2, H1-4, SEC62, TIMM21, EIF4B, SERINC4, RAP2C, RBM18, PTS, COG2, HBP1, FMO4, PPWD1, LCORL, TTC23, CSNK1G1, CRBN, FNDC3B, IGF1R, MED12, HMGB1, AGTRAP, INO80B, NAT14, CLIP3, GPATCH2L, CCN2, PCGF2, GOLM1, FAN1, VPS39, DTX3, CDC37L1, SCAI, RPL36AL, DOCK4, TRAPPC11, DNLZ, LDAH, UBR2, SEC23B, LIMA1, MPG, UBE4A, PITPNA, ACER3, DUSP22, RFESD, ARRDC3, DTWD2, DCAF12, SAT1, COQ10B, ITGA2B, ANXA5, ZFTRAF1, DAB2, IFIH1, ATL2, UTP15, NCR3, TRMT10C, MCC, AGO1, TRAF6, CDH12, WDTC1, REXO5, INO80C, USF2, PAM, COMTD1, RAB1B, HMCN1, TSR2, TTPA, HSPA4, RNF220, PRPF38A, SESTD1, ELOF1, MICAL3, PPP1R12B, PNPLA7, FERMT2, OARD1, TIAL1, XRCC5, RTRAF, ARHGEF11, EEIG1, CCDC43, DMXL1, ENDOV, HERC2, NIT2, RPS14, SLC30A1, POLDIP3, STX7, DTWD1, LPIN1, DDX28, EPM2A, MED1, NONO, TAF6, ITGB8, LIN7C, SIRT1, SIMC1, FOXJ3, ITGB1, WDR27, FAM204A, RNF146, SCAF11, CFLAR, HELZ, QTRT1, CPOX, PABPC4, SRSF4, KAT6A, MAGI1, DHX57, RAB5B, HERPUD2, UBE2E2, PTGR3, COPS9, VPS41, MAP2K3, CD276, PLCB4, WSB2, CLTA, FAM193B, FMR1, TCEANC, RWDD1, TMEM87B, MAN2B1, MAP3K8, MAPK6, PHTF1, PIGN, TRMT13

Column: 12958_2022_994_MOESM10_ESM.xlsx-2022_01_18_GO_BP_Cats_cumulus_u-Unnamed_9
Caption: cells obtained from BCB negative oocytes relative to their counterparts (Fig. 3C, Supplementary Table S**8**)  Additional file 10: Supplementary table S8. Gene ontology enrichment analysis of genes with greater transcript abundance in cumulus cells surrounding BCB negative oocytes
Genes (42): MT-ND6, CLCN4, SMAD7, LPIN3, MT-CO2, MT-ND5, MT-CO3, TRPS1, SFRP1, TMSB10, FGF9, TMEM119, KDM6B, TFAP2A, MT-ND4L, LEF1, TSHZ1, TMSB4X, ISL1, MYOG, ZBTB7C, BAMBI, SMAD6, FADD, EPAS1, MT-CO1, ETS2, MT-ND4, MT-CYB, RIPOR2, JAG1, HOXA9, MSX1, MYT1L, ELF5, FLNB, MT-ND2, BMPR1B, MT-ND1, MT-ND3, PAX5, ETV1

Column: 12958_2022_994_MOESM14_ESM.xlsx-2022_02_22_GO_BP_Cats_subset_oo-Unnamed_9
Caption: regulation of transcription (DCAF6, ETV4, NFYA, NR2F1, PURA, SIRT6, ZBTB7A, ZFPM1, ZNF75D, Supplementary Table S**12**)  Additional file 14: Supplementary table S12. Gene ontology enrichment analysis of genes expressed in BCB positive oocytes correlated with cumulus cells
Genes (21): RABEP2, ZFPM1, ETV4, RPL14, TIMM8B, ZBTB7A, CDK14, PURA, RPL27A, NEK11, NR2F1, SIRT6, ZNF75D, CDK10, NFYA, RPS9, RHBDF1, RPS14, DCAF6, RAB25, VRK3

Column: 12958_2022_994_MOESM6_ESM.xlsx-2022_02_02_GO_BP_Cats_cumulus_c-Unnamed_9
Caption: cumulus cells, there were five biological processes significantly enriched (FWER < 0.11, Supplementary Table S**4**)  Additional file 6: Supplementary table S4. Gene ontology enrichment analysis of genes expressed in cumulus cells and correlated with oocytes
Genes (78): ZNF436, BCL10, PLEC, GATAD2B, ATXN1L, MIER3, ZFPM2, ZNF711, CDC42, PYCARD, PKIG, ETS2, DNAJC17, PPARD, ASPH, E4F1, SUFU, TMSB4X, PHF21A, DNAJB1, NCOR2, ACTR3, ZFP36, ARHGEF2, NR2C2, RND3, FAT1, PPP1R9B, CYFIP2, SAP130, CIC, PIAS1, CITED2, FOXK2, EGFR, NCOA3, ESR2, KLF16, ZBTB37, FNIP1, MITF, ZNF566, SIRT1, PCGF1, NR2C1, INPPL1, TMEM135, SLC25A25, TXN, TMSB10, SREBF2, CTNNA1, BCL11A, RIPK2, WFS1, SFRP1, GADD45A, CBX4, JUN, ELK3, RB1, CFL1, BAD, SPIRE1, ERF, NRIP1, IKZF5, RNF2, TRPS1, FNIP2, PRDM2, RHOG, KLF12, ZBTB21, JARID2, PAF1, NFKB1, CNOT1

Column: 12958_2022_994_MOESM7_ESM.xlsx-2022_02_01_GO_BP_Cats_oocyte_co-Unnamed_9
Caption: showed significant co-expression (r \documentclass[12pt]{minimal} \usepackage{amsmath} \usepackage{wasysym} \usepackage{amsfonts} \usepackage{amssymb} \usepackage{amsbsy} \usepackage{mathrsfs} \usepackage{upgreek} \setlength{\oddsidemargin}{-69pt} \begin{document}$$\ge$$\end{document}≥ 0.8**5**)  Additional file 7: Supplementary table S5. Gene ontology enrichment analysis of genes expressed in oocytes cells and correlated with cumulus cells
Genes (18): MSX2, VEGFA, SUFU, SOX13, NACC1, SMOC2, DNMT1, NFKB1, HEG1, ZNF219, MYBBP1A, SIX1, BCAR1, SASH1, JUN, STRA6, PHF10, CITED2

Column: 12958_2022_994_MOESM12_ESM.xlsx-cor_oocyte_BCB_pos_neg_099-Unnamed_6
Caption: 0.93 in cumulus-oocyte complexes that were negative for BCB staining (Fig. 4A, Supplementary Table S**10**)  Additional file 12: Supplementary table S10. Gene co-expression between BCB positive oocytes and cumulus cells
Genes (116): HEATR3, TKFC, RPS14, ZNF629, UCKL1, ZFPM1, TMEM69, NFATC4, SIRT5, YRDC, FRMD1, TNKS2, MARCHF10, ILKAP, TMEM97, CCDC28A, PPT2, ETV4, SLC35F1, NIPSNAP3A, SSR2, H2AC4, ACADM, TUBB2B, WDR13, NFYA, H2AC7, SNN, MT-ND3, DCAF6, DIP2C, CCNF, SPRED3, H2BC12, PIP4K2B, EGFL8, GPX7, DNAJC27, VRK3, OSGEP, IRF7, CIZ1, ACE, CSDC2, SMIM29, ZC3H10, RPL14, GPX4, EMC6, NME3, ZNF362, ALG5, FAHD2A, CDK14, CDH4, LCA5, RPL27A, PTCH1, ENPP2, HSPA5, KCTD6, SUFU, RABEP2, GSTP1, NEK11, ADGRL3, ASPM, DUSP6, TUBB, ARPC3, RAP1GDS1, FAM185A, SGMS1, ZBTB7A, RHBDF1, FRMD4A, SIRT6, ZNF75D, NR2F1, FAM162A, ARHGEF7, TARBP2, RMDN1, H2BC18, HABP4, ICA1L, TIMM8B, RAB25, PRKAR2B, LEMD2, FAM177A1, PALM3, H2BC26, CST3, MTCL1, H3C13, CDK10, RAB20, NTNG1, NEK7, SH3BP4, SIX3, TMEM37, SYS1, NDUFB3, RPS6, SLC27A2, TRMO, GSTK1, PPEF2, SLC44A1, PURA, RPS9, SOX12, OXNAD1, ASB7

Column: 12958_2022_994_MOESM12_ESM.xlsx-cor_oocyte_BCB_pos_neg_099-Unnamed_7
Genes (230): TUFM, ZNF467, SNX3, SNRPD1, KBTBD6, PTGDS, KLF11, KAT7, FAM229A, KLHL9, KCNJ8, MEN1, SOBP, YIPF3, RELB, DRC8, PRPS2, TTL, KREMEN1, TDRD6, SUSD4, TMEM47, GHDC, TEFM, PEPD, MAIP1, PCGF2, UBXN11, KIAA0408, MAP3K3, ATL3, REXO5, SQSTM1, ATP6V1D, LRRC3B, TIMM17B, PHF1, TMEM176B, ADARB1, DNM3, BBS4, MICU1, MOSMO, TMEM59, PGAM1, DDA1, CPEB4, MAGED2, RIOK2, ZBTB5, NSA2, PPIB, FAM219A, PPP3CC, LRP8, IBA57, IKBIP, KLHL5, ACSS2, CBLL1, RSPH9, CLEC18C, RCAN3, RAB11A, DPF2, HENMT1, TUBGCP3, GOT1, CDC42, DNAJC15, ACTR8, LTBP1, EIF5A, STARD3NL, TMEM126B, PPP2R5A, TMEM147, VPS11, KCTD5, AMHR2, GNAS, MIER3, DTNA, EMP2, FMC1, BROX, VWA1, ARL6IP5, ZHX3, MYOCD, TRIM38, TUBB, PARP8, ETF1, DDAH2, DUSP14, ACD, ZNF524, SLC16A1, SPCS1, GUCY2C, ZFP28, DNAL1, HSD11B1L, NCBP2, VKORC1, TAMM41, VPS26A, TRAFD1, MOSPD1, BRAF, ZBED8L, PDGFC, MCEE, IP6K2, ITGA2B, NUCB1, SMIM14, INTS1, NEK9, BMI1, BCL11A, CYCS, TMEM9, PRCC, ANXA7, DLST, PGD, RABGGTB, PPARG, CD72, UQCC3, ZFHX2, CNIH1, KLK4, PIGU, DHRS1, SYT4, PRKCD, GAMT, OSBPL5, STPG1, TMEM176A, GNS, RPF1, DUS2, SBNO2, PNKD, PLEKHA2, FNDC3B, TPMT, WASHC3, LIN7A, ORAI2, RWDD4, WBP1, CYP19A1, RTN3, NDUFAF3, CYRIA, PFDN2, MATN2, NRIP1, COX5A, FAABTP, CAB39L, HOXC5, TMTC1, ZNF281, SLC66A1, TKFC, TP53RK, ZBTB22, PALS1, HMG20B, GOLGA7, SFT2D1, PLOD1, PDE6D, EMC3, RAB36, UBE2E1, ACYP2, TUBB2B, CCDC120, RNLS, FBXO8, OGFR, SYNPO, ANAPC10, COQ10A, CLHC1, TPRG1L, SMYD3, RAB33B, RIMKLA, PAFAH1B1, STX17, CHST8, GET4, PPP1R13B, NCOA4, TTC9C, TIMP2, SOWAHB, SLC50A1, IFT70A, ATP5F1D, TMEM106B, MRPL39, GPI, RABEPK, TMEM150A, SLC25A11, YIF1A, ATP6V1C1, RHOT2, APH1B, HNRNPK, PROB1, MIF4GD, PITHD1, NIPAL1, NME3, MGARP, GLO1, MEPCE, TMED7, ATP1B1, PKNOX1
